Source: Rummagene, which extracts columns of genes from supplementary tables. Genes are given as human symbols even where the study used another organism, and not in the table's order.

Genes (7): CYP19A1 PTGS2 SRD5A1 AR PTGS1 CYP17A1 PTGES
Column: fonc-14-1449143.nxml-Table_1-Targets; fonc-14-1449143.nxml-Table_2-Target

Genes (97): NR1H3 ALOX5AP PTPN6 BACE1 PTGER1 ACP1 PTGER2 SRD5A2 ALOX5 FABP3 TNF PGR HSD11B2 SLC6A4 POLB FABP5 PPARD AKR1B10 SIGMAR1 ESR1 CES2 IL6 SRD5A1 PLA2G1B HSD17B2 NR1H4 OXTR RORA CTSD PTPN2 HSD17B3 FDFT1 CHRM2 FABP4 FAAH FABP1 TOP1 SLC6A2 TOP2A PTPN1 CYP51A1 BCHE HSD11B1 SLC6A3 GLUL PPARG SERPINA6 NR1I2 PPARA PRKCH PSEN1 ADORA3 PTGDR2 SCD G6PD MDM2 CYP26B1 SLC22A6 PTGFR PTGIR TRPV1 HMGCR NR3C2 HNF4A CD81 AR PTGS1 IDO1 PTGS2 CNR1 PTGER4 MAPK3 NPC1L1 ACHE CDC25B PDE4D CYP19A1 RORC PTGES CYP26A1 NR1I3 LTB4R SREBF2 TERT FFAR1 PTPN11 CES1 CYP2C19 NOS2 SHBG NR3C1 CDC25A PTPRF PTGES2 ESR2 CYP17A1 PREP
Column: Table1.xlsx-Table_S3-Unnamed_1

Genes (124): HAVCR2 ADORA2A SLC34A2 CD55 P2RY6 ITGB1 AXL CHEK1 MARCKS BIRC5 TGFBR1 MDM2 RORC TNFRSF9 HSP90B1 CDK9 TNFRSF10A MUC1 HGF PSCA HSP90AB1 MAGEC1 ENG ROS1 IL1RAP NRAS SMYD2 CFH EZH1 FAP LAG3 TIGIT IL2 RET PDGFRA MAP2K2 MAGEA3 TLR7 FOLH1 ATM CD80 MAP2K1 ZHX2 MMP12 TLR9 MMP9 CDK6 ALK CTLA4 IL15RA WT1 PTK2B PIN1 TUSC2 SSTR2 DRD2 SEMA4D MSLN PTGS2 LTF PIM1 HDAC9 MMP7 TPBG P2RY11 FNTB DUT IDO1 EGFR MME JAK2 RACK1 ERBB2 IL10 RXRG CDK2 TGFB1 MAGEC2 CDK1 KDR PREP THOP1 CD274 TNFSF10 MAGEA4 EPCAM ADORA2B HDAC1 PDGFRB SIGLEC15 FLT4 DUSP1 TUBB FOLR1 DLL3 S1PR1 EGFL7 TUBB1 CDK4 DNMT1 DNASE1L3 HSP90AA1 ABCB1 TOP2A NOTCH3 SLC39A6 CDK7 IL2RA AURKA MET MAGEA1 FGFR1 GPC3 NOTCH2 TERT KIT TOP1 P2RY4 MMP2 VEGFA EPHB4 IL1A IGF1R A4GALT
Column: Table1.xlsx-Table_S6-lung_cancer_target_genes_obtained_from_TTD_database

Genes (83): PPARD ESR2 PTGER4 TJP1 PTGS2 ADAM17 PTGES2 PPARG NR3C1 HSD11B2 POLB RUVBL1 CTSD SRD5A1 NR1H4 TERT FABP1 LTB4R CYP2C19 PTGIR SLC6A2 SREBF2 FAAH CHRM2 PGR NR1I2 CDC25A MDM2 G6PD TRPV1 BCHE CES1 PLA2G1B HSD17B3 NR1H3 AR PPARA CD81 NOS2 PTPN6 SHBG SRD5A2 CNR1 AKR1B10 PSEN1 NCSTN PTGS1 PSEN2 FDFT1 ACHE PTGER2 ALOX5AP SLC6A4 PDE4D RORA ESR1 CYP51A1 MAPK3 SCD IDO1 HSD11B1 FUT8 FABP3 NR3C2 CYP17A1 FABP4 SLC6A3 PTGES PRKCH PTPN11 ADORA3 PTGER1 PTPN2 PREP HMGCR TOP2A PTPN1 TOP1 ALOX5 ACP1 FABP5 CDC25B CYP19A1
Column: Table1.xlsx-Table_S7-Intersectional_genes

Paper: PMC11499198
